Source: Rummagene, which extracts columns of genes from supplementary tables. Genes are given as human symbols even where the study used another organism, and not in the table's order.

Genes (239): AFAP1L2, AHI1, AKAP5, ANXA5, APOBEC3G, ARF5, ARHGAP45, ARL6IP4, ASPM, ATAD2, BICDL1, BOD1L1, BST2, BUD23, CADM1, CALM3, CARHSP1, CBLB, CCDC50, CCL3, CCL4, CCL5, CCR1, CD27, CD38, CD63, CD74, CD81, CD84, CD99, CDKN3, CEBPD, CENPF, CENPM, CENPW, CENPX, CHMP4A, CKS1B, CKS2, CLIC1, CLIC3, CLSPN, COPS9, COTL1, CRTAM, CSF1, CST7, CTLA4, CTSC, CTSD, CTSW, CXCL13, CXCR6, CYBC1, DGKH, DOK2, DTHD1, DUSP2, DUSP4, DUSP5, DUT, DYNLL1, EFHD2, EID1, ELOB, ELOC, ENTPD1, ETS1, FABP5, FAM3C, FASLG, FCER1G, FCRL3, FYB1, GBP5, GEM, GNAI2, GNLY, GOLGB1, GOLIM4, GPR174, GRK2, GZMA, GZMH, GZMK, H1-10, H1-2, H1-3, H1-4, H1-5, H4C3, HAVCR2, HCST, HELLS, HIKESHI, HLA-DPB1, HMGB1, HMGB2, HMGN2, ID3, IFI16, IFI27, IFI6, IGF2R, IQGAP1, ISG15, ITGA4, ITGB1, ITGB2, JPT1, JUN, JUND, KIR2DL4, KLRC1, KLRC2, KLRD1, KRTCAP2, LAG3, LAIR2, LAT, LCP1, LGALS9, LYST, MCM5, MCRIP1, MCTP2, MESD, METRNL, METTL26, MIS18BP1, MKI67, MSN, MT1E, MTSS1, MXD4, NASP, NBDY, NDUFAF8, NDUFV2, NFATC3, NKG7, NOP53, NR4A2, NRDC, NSD3, NUDT1, NUSAP1, OGA, OTULIN, PARK7, PAXX, PCLAF, PCNA, PHLDA1, PLAAT3, PLAAT4, PLCG2, POLR2F, PRF1, PSMB9, PSTPIP1, PTMS, PTPRJ, PTTG1, PYCARD, RAB5IF, RACK1, RAMAC, RASD1, REL, RESF1, REX1BD, RGS1, RNF19A, RRM2, RTF2, RTRAF, RUNX3, S100A4, SAMD3, SEC11A, SEC14L1, SELENOF, SELENOH, SELENOK, SELENOS, SELENOT, SELENOW, SEM1, SERPINB1, SH2D1A, SIRPG, SKA2, SLC25A6, SMC3, SMC4, SMIM26, SNRPD3, SPTAN1, SQOR, SRPRA, SRRT, STMN1, STMP1, TAF10, TENT5C, TIGIT, TIMD4, TK1, TLN1, TMBIM4, TMEM238, TMPO, TMX4, TNFAIP3, TNFRSF1B, TNFRSF9, TNFSF10, TNFSF9, TNS3, TOP2A, TPX2, TRIR, TSPAN2, TUT4, TUT7, TYMP, TYMS, TYROBP, UBE2C, UBE2F, UBE2S, UBE2T, UFD1, VCAM1, VPS37B, WASHC3, ZBTB38, ZNF331
Column: Table_2.xlsx-Sheet1-Supplementary_Table_S2_List_of_the_highly_significant_DE_genes
Caption: Supplementary Figure S11 . The complete results for differential expression analysis are included in **Supplementary Table S2**  Click here for additional data file

Genes (98): ABCA8, ABI3BP, ACKR3, ADAMTS5, ADGRD1, ALDH1A3, ANGPTL4, ANXA2, AOX1, ARHGAP29, ASS1, C1R, C3, CAV1, CAVIN1, CAVIN3, CBR3, CCDC80, CFD, CLU, CXCL12, CXCL14, DPT, EFEMP1, EGFR, ELN, FBLN1, FBN1, FGF7, FST, FSTL1, GFPT2, GOLM1, GPC3, GPRC5B, HMCN2, HSD11B1, HTRA3, IFI6, IGFBP4, IGFBP5, IGFBP6, ISLR, LIMA1, LIPG, LOX, LOXL1, LRIG3, LRP1, LRRN4CL, LTBP1, LURAP1L, LVRN, MDK, MEDAG, MFAP5, MGST1, MME, MT1E, MT1M, MT2A, NGF, NNMT, NOVA1, NT5E, NTRK2, OSMR, OSR1, PDGFRA, PDPN, PGF, PI16, PLA2G2A, PLA2G5, PLAC9, PMP22, PRRX2, PRSS23, PTGES, PTGIS, RAET1G, RARRES1, RND3, S100A10, S100A16, S100A6, SCARA3, SEMA3C, SERPINE2, SOD3, SRPX, STEAP1, THY1, TIMP1, TMEM54, TNXB, TWIST2, WNT4
Column: Table_1.xlsx-Supplementaltable1-Supplementary_Table_S1_Ranking_of_top_100_most_associated_genes_in_each_GEP
Caption: unique cell type while the latter can occur in multiple diverse cell types ( **Supplementary Table S1**)  Click here for additional data file

Genes (90): ADGRG1, AFAP1L2, APOBEC3G, ATP5IF1, ATXN1, C12orf75, CADM1, CBLB, CCL5, CD2, CD27, CD3D, CD3E, CD3G, CD52, CD8A, CD99, CKLF, CORO1A, CSF1, CST7, CXCR6, DAPK2, DGKH, DOK2, DTHD1, DUSP2, DUSP5, EID1, ENTPD1, EOMES, ETS1, FAM3C, FASLG, GAPDH, GMFG, GNLY, GZMA, GZMB, GZMH, GZMK, HAVCR2, HCST, ID2, IFI27L2, IKZF3, IL32, ITGA1, JAKMIP1, KLRC1, KLRG1, LAG3, LAIR2, LAT, LCK, LCP1, LSP1, LYST, MCTP2, NDFIP2, NKG7, PDCD1, PFN1, PHLDA1, PLAAT4, PRDM1, PRF1, PTMS, PYHIN1, RAB27A, RASD1, RNF19A, RUNX3, S100A4, SERPINB1, SH2D1A, SH3BGRL3, SIRPG, SIT1, SNAP47, SRP14, SUB1, TENT5C, TIGIT, TIMD4, TMSB4X, TSPAN2, VCAM1, VPS37B, ZBTB38
Column: Table_1.xlsx-Supplementaltable1-Unnamed_2
Caption: unique cell type while the latter can occur in multiple diverse cell types ( **Supplementary Table S1**)  Click here for additional data file

Genes (98): ACP2, ACP5, ADAMDEC1, AKR1A1, ALDH1A1, APOC1, APOC2, APOE, ASAH1, ATOX1, ATP6V0B, ATP6V0E1, ATP6V1F, BLVRB, BRI3, C1QA, C1QB, C1QC, C2, CAPG, CD63, CD68, CD81, CD9, CHI3L1, CPM, CREG1, CSTB, CTSA, CTSB, CTSC, CTSD, CTSL, CTSS, CTSZ, CXCL16, CYP27A1, DNASE2, DNASE2B, FABP3, FCER1G, FCGRT, FTL, GCHFR, GM2A, GPNMB, GRN, HAMP, HEXA, HEXB, HLA-DMA, HNMT, HSD17B14, HTRA4, KCNMA1, KLHDC8B, LAPTM5, LGALS3, LGMN, LIPA, LY96, LYSET, MGLL, MGST3, MMP12, MPP1, MS4A4A, MSR1, MYDGF, NOP10, NPC2, NPL, NR1H3, NUPR1, OTOA, PKD2L1, PLA2G7, PLD3, PLTP, PRDX1, PSAP, RAB42, RMDN3, RNF130, RRAGD, SCARB2, SCD, SCPEP1, SLCO2B1, SMPDL3A, SULT1C2, TCN2, TIMP2, TMEM37, TREM2, TSPAN4, VAT1, VSIG4
Column: Table_1.xlsx-Supplementaltable1-Unnamed_3
Caption: unique cell type while the latter can occur in multiple diverse cell types ( **Supplementary Table S1**)  Click here for additional data file

Genes (82): AKAP12, ATP10D, BACE2, BMP2K, BTK, C1orf226, CADPS, CCR3, CDCA3, CDK15, CLC, CMA1, CNRIP1, COL22A1, CPA3, CSF2RB, CTSE, CTSG, DLC1, DUOX2, DUOXA2, ENPP3, EXD3, FCGR2B, GATA1, GATA2, GCSAML, GRAP2, H1-5, H2BC11, HBD, HDC, HPGD, HPGDS, HRH4, HS6ST1, IL13, IL33R, IL4, KCNH2, KEL, KIT, KLHDC7B, KRT1, LIF, LMO4, LTC4S, LYL1, MAOB, MLPH, MS4A2, MS4A3, NT5DC2, OR2B6, PGAP4, PIMREG, PLAT, PPM1H, PTGER3, RAB44, RHEX, SAMSN1, SHCBP1L, SLC18A2, SLC24A3, SLC45A3, SOCS2, SPACA3, SSUH2, STXBP6, SVOPL, TAFA2, TAL1, TMEM150C, TPSAB1, TPSB2, TPSD1, TPSG1, TTLL7, UBD, UTS2, VWA5A
Column: Table_1.xlsx-Supplementaltable1-Unnamed_4
Caption: unique cell type while the latter can occur in multiple diverse cell types ( **Supplementary Table S1**)  Click here for additional data file

Genes (94): ACKR5, ADAMTS7, ADIRF, AFAP1L1, ARHGAP29, ARHGEF15, BCHE, BCL6B, C2CD4B, CALCRL, CAVIN2, CCL21, CD163L1, CFI, CLDN5, COL22A1, DIPK2B, ECSCR, EDNRB, EFEMP1, EFNA5, EGFL7, ENTREP1, F2RL3, FILIP1, FLT4, FOXC2, GALNT18, GJA1, GNG11, GPR143, HAND1, HYAL2, ID1, IGF1, IGFBP7, INKA2, ITIH3, LAMA4, LCN1, LRRC38, LYVE1, MDFI, MGP, MMRN1, MRC1, MTUS1, MYCT1, MYZAP, NR2F2, NRP2, NTS, PAEP, PCDH12, PCDH17, PDE1A, PDLIM3, PGM5, PIEZO2, PLA1A, PPFIBP1, PROX1, PXDN, RAMP2, RAPGEF5, RBP1, RELN, RGS16, RHOJ, SCN3A, SCN3B, SELENOP, SEMA3A, SEMA6A, SLC6A17, SMAD1, SNCG, SOX18, SP6, SPOCD1, STC1, TBX1, TEK, TEKT2, TFF3, TFPI, TIE1, TIMP1, TIPE3, TM4SF1, TMEM255B, UNC5A, VLDLR, WFS1
Column: Table_1.xlsx-Supplementaltable1-Unnamed_5
Caption: unique cell type while the latter can occur in multiple diverse cell types ( **Supplementary Table S1**)  Click here for additional data file

Genes (98): ACHE, AFDN, ALDH2, ALPK2, ANKRD33B, ANXA3, AOC1, ARHGAP22, BASP1, BCL2A1, BCL2L14, BIRC3, CCL17, CCL19, CCL22, CCR7, CD200, CD40, CD80, CD83, CD86, CDKN1A, CFLAR, CLIC2, CRACD, CRLF2, CSF2RA, CXCL9, DAPP1, EBF4, EBI3, ENTHD1, FLT3, FSCN1, GCGR, GNG5, GPR157, GPX4, GSN, GSTP1, HLA-DOB, HMSD, IDO1, IL12B, INSM1, KCNN1, LAD1, LAMP3, LGALS2, LIMCH1, LSP1, MAP3K13, MARCKSL1, MYL6, NABP1, NAV1, NCCRP1, NET1, NEURL3, NPFFR1, NRP2, NRXN2, NUB1, PPA1, PRAME, PTGIR, PTPN1, RAB10, RAB9A, RASGRF1, RASSF4, RUFY3, SAMSN1, SERPINB10, SLC22A23, SLCO5A1, SPIC, SYNGR2, SYNPO, SYNPO2, TBC1D4, TMEM176A, TMSB10, TNFAIP2, TNNT2, TRAF1, TREML1, TSPAN15, TSPAN33, TUBA1C, TUBB2A, TUBB2B, TUBB6, TVP23A, TXN, UBD, WNT5B, ZNF366
Column: Table_1.xlsx-Supplementaltable1-Unnamed_6
Caption: unique cell type while the latter can occur in multiple diverse cell types ( **Supplementary Table S1**)  Click here for additional data file

Genes (89): AARD, ANXA3, AQP5, BARX2, BCAR1, CACHD1, CADM4, CALML5, CD24, CDS1, CELF5, CGNL1, CITED4, CLDN3, CMTM4, DCD, DEPTOR, EHF, ELF3, ENTREP1, EPCAM, ESRRG, FOLH1, FXYD3, GGT6, IL12A, IRX2, KAZN, KIAA1549, KLF5, KRT15, KRT18, KRT19, KRT7, KRT8, LRP11, LRP5, MARCHF1, MCF2L, MIA, MLPH, MPZL2, NAALADL2, NECTIN4, NFIB, NHSL3, NPAS2, NTN4, OBSL1, OCLN, PDE1C, PERP, PLA2R1, PPARGC1A, PPL, PRSS22, PTCHD1, PTGES, PTPN20, PTPRF, PTPRK, RAVER2, RNF208, SAMD12, SCGB2A2, SCGB3A1, SERTAD4, SFRP1, SLC4A11, SLPI, SNORC, SORBS2, SOX9, STAC2, STXBP6, TBC1D30, TBX3, TDRP, TFCP2L1, TLE2, TMEM47, TNNC2, USP27X, USP54, VPS37D, WFDC2, WNK2, ZNF585A, ZNF860
Column: Table_1.xlsx-Supplementaltable1-Unnamed_7
Caption: unique cell type while the latter can occur in multiple diverse cell types ( **Supplementary Table S1**)  Click here for additional data file

Genes (98): ALOX5AP, APP, ASIP, BCL11A, BCL7A, C12orf75, CBFA2T3, CCDC50, CCDC88A, CD4, CD74, CIB2, CLEC4C, CLIC3, COBLL1, CUX2, CYB561A3, DERL3, DNASE1L3, DRD4, EGLN3, EPHA2, EPHB1, FADS1, FCHSD2, GAPT, GAS6, GNG7, GPR183, HERPUD1, HIGD1A, HSP90B1, IDH3A, IL3RA, IRF4, IRF7, IRF8, ITM2C, JAML, LAMP5, LDLRAD4, LILRA4, LRRC26, LTB, MAP1A, MEF2C, MPEG1, MYBL2, NEK8, NIBAN3, NME8, P2RY6, PACSIN1, PHEX, PLAC8, PLD4, PLEKHD1, PMEPA1, PPP1R14B, PROC, PTCRA, PTGDS, PTPRS, RAB11FIP1, RGS2, RNASE6, RNASET2, RUBCNL, SCAMP5, SCN9A, SCT, SEC61B, SELENOS, SERPINF1, SLC12A3, SLC15A4, SLC20A1, SLC35F3, SMC6, SMIM5, SMPD3, SPCS1, SPIB, ST6GALNAC4, TAMALIN, TCF4, TCL1A, TLR7, TMEM8B, TNFRSF21, TRAF4, TSPAN13, TXN, UGCG, VEGFB, WDFY4, ZBTB18, ZFAT
Column: Table_1.xlsx-Supplementaltable1-Unnamed_8
Caption: unique cell type while the latter can occur in multiple diverse cell types ( **Supplementary Table S1**)  Click here for additional data file

Genes (100): ANLN, ASF1B, ASPM, AURKA, AURKB, BIRC5, BUB1B, CCDC34, CCNA2, CCNB1, CCNB2, CDC20, CDCA2, CDCA3, CDCA5, CDCA8, CDK1, CDKN3, CENPA, CENPE, CENPF, CENPN, CENPU, CENPW, CEP55, CKAP2L, CKS1B, CKS2, CLSPN, DEPDC1, DLGAP5, DTYMK, DUT, E2F8, ESCO2, FOXM1, GTSE1, H1-3, H1-5, H2AX, H2AZ1, H2AZ2, H3C2, H4C3, HJURP, HMGB1, HMGB2, HMGB3, HMGN2, HMMR, JPT1, KIF11, KIF15, KIF23, KIF2C, KIF4A, KIFC1, KNL1, KPNA2, MAD2L1, MELK, MKI67, MND1, MXD3, NCAPG, NDC80, NUF2, NUSAP1, PBK, PCLAF, PCNA, PIMREG, PKMYT1, PLK1, PPIA, PTMA, PTTG1, RAD51AP1, RAN, RRM2, SGO1, SGO2, SHCBP1, SMC4, SPC25, STMN1, TK1, TOP2A, TPX2, TROAP, TTK, TUBA1B, TUBA1C, TUBB, TUBB4B, TYMS, UBE2C, UBE2S, UBE2T, ZWINT
Column: Table_1.xlsx-Supplementaltable1-Unnamed_10
Caption: unique cell type while the latter can occur in multiple diverse cell types ( **Supplementary Table S1**)  Click here for additional data file

Genes (90): ABCC9, ADCYAP1R1, ADGRF5, ANO1, ANO4, AVPR1A, B3GALT1, C11orf91, C11orf96, CALD1, CAV1, CCDC102B, CD163L1, COL18A1, COL4A1, COL4A2, COL5A3, COLEC11, COX4I2, COX7A1, COXFA4L2, CXCL9, CYGB, DKK3, EBF2, ECEL1, EDNRA, EGFLAM, ENPEP, EPHA3, EPS8, FAM162B, FILIP1L, FOXS1, GJA4, GJC1, GUCY1A2, HIGD1B, HSD11B2, IBSP, ID4, IGFBP7, IL17B, ITGA1, KCNJ8, KCNS3, LHFPL6, LINGO1, LPL, LURAP1L, LYPD1, MAP2, MCAM, MEST, MYL9, MYLK, MYO1B, NFASC, NID1, NID2, NOTCH3, NPNT, NR2F2, OR51E1, PABPC5, PAMR1, PDE1A, PDE3A, PDGFRB, PEAR1, PITX3, PLPPR4, PRSS23, REM1, RERG, RGS5, SLC22A3, SLC7A2, SPARC, SPARCL1, SPRN, TBX2, TCIM, TFPI, THY1, TPPP3, TRPC6, TSPAN15, UACA, WFDC1
Column: Table_1.xlsx-Supplementaltable1-Unnamed_11
Caption: unique cell type while the latter can occur in multiple diverse cell types ( **Supplementary Table S1**)  Click here for additional data file

Genes (99): ACOD1, ACSL1, ADGRE2, ANXA2R, APOBEC3A, APOBEC3B, ATF5, BAZ1A, CASP1, CCL8, CCR1, CD300E, CFP, CKAP4, CSTA, CXCL10, CXCL11, DDX60L, DEFB1, DNAJA1, DSE, DUSP6, DYNLT1, EPSTI1, FCGR2A, FCN1, FGL2, FPR1, FPR2, GBP1, GBP4, GBP5, GCA, GCH1, GK, GLUL, GNB4, H3-3B, HERC5, HES4, HESX1, HPSE, HSPA1A, IFI16, IFIH1, IFIT1, IFIT2, IFIT3, IL1RN, IL27, ISG15, ISG20, KCTD12, LACTB, LILRA5, LILRB2, LMO2, LYN, LYZ, MARCKS, MNDA, MX1, MX2, NAMPT, NCF1, NECTIN2, NEXN, NLRP3, OASL, P2RY13, PARP14, PLEK, PLSCR1, RETN, RGL1, RIGI, RIN2, RNF19B, RSAD2, S100A12, S100A8, S100A9, SAMD4A, SAT1, SCIMP, SECTM1, SERPINB1, SERPINB9, SLC25A37, SLC31A2, SOCS1, SSB, THEMIS2, TNFSF10, TNFSF13B, TOP1, TREM1, VAMP5, WARS1
Column: Table_1.xlsx-Supplementaltable1-Unnamed_12
Caption: unique cell type while the latter can occur in multiple diverse cell types ( **Supplementary Table S1**)  Click here for additional data file

Genes (95): ADGRL3, AJUBA, ALDH3A1, AMOTL1, ANO1, ASAP2, BCAM, BNC1, BNIPL, CAPNS2, CCDC74B, CCL27, CDH1, CELSR2, COL17A1, CTNNAL1, CTNND2, CXADR, CXCL14, CYP1B1, DMKN, DSC3, DSG3, DSP, DST, ECRG4, EFNA3, EMP2, EPHB3, F12, FBLL1, FBXO27, FGFR2, FNDC10, FXYD3, HES2, IL34, IRX5, IRX6, ITGB4, KBTBD6, KLF5, KRABD1, KRT1, KRT14, KRT15, KRT17, KRT5, KRT6A, LAMC2, LGALS7B, LYPD6B, MBIP, NFIA, NFIB, NTRK2, NUDT12, OLFM2, PALMD, PCDH7, PCDHB14, PCLO, PDLIM3, PERP, PHYHD1, PKP3, PLEK2, POU3F1, PTPN3, PTPRF, PTPRZ1, RAB17, RAB25, RHBDL2, S100A14, S100A2, SEMA3F, SERTAD4, SFN, SFRP1, SH2D4A, SLC25A48, SMO, SMOC2, SOWAHC, SOX15, THAP10, TINCR, TP63, TRIM29, VSNL1, VWCE, ZNF462, ZNF471, ZNRF3
Column: Table_1.xlsx-Supplementaltable1-Unnamed_13
Caption: unique cell type while the latter can occur in multiple diverse cell types ( **Supplementary Table S1**)  Click here for additional data file

Genes (99): A2M, ACKR1, ADAMTS9, ADGRF5, ADGRL4, AFAP1L1, APLNR, AQP1, ARHGAP29, ARHGEF15, BCAM, BCL6B, CALCRL, CAV1, CD34, CD93, CDH13, CDH5, CFI, CLEC14A, COL15A1, COL4A1, COL4A2, CRIP2, CX3CL1, CXXC4, CYYR1, DIPK2B, DLL4, ECSCR, EFNB2, EGFL7, EMCN, ENG, EPAS1, ERG, ESAM, EXOC3L2, FAM107A, FAM110D, FAM167B, FLT1, FZD4, GIPC2, GJA4, GNG11, HECW2, HSPG2, HYAL2, IGFBP7, INSR, ITIH5, JCAD, KDR, MCAM, MECOM, MEOX1, MEOX2, MMRN2, MYCT1, NHERF2, NOSTRIN, NOVA2, PALMD, PCDH12, PCDH17, PECAM1, PLVAP, PODXL, PREX2, PTPRB, RAB3C, RAMP2, RAMP3, RAPGEF4, RBP7, ROBO4, SELE, SEMA3F, SHANK3, SHE, SLCO2A1, SMAD9, SNCG, SOX18, SPARCL1, SPNS2, STC2, SYNPO, TEK, TGM2, THSD7A, TIE1, TM4SF1, TM4SF18, TSPAN12, TSPAN7, VWA1, VWF
Column: Table_1.xlsx-Supplementaltable1-Unnamed_14
Caption: unique cell type while the latter can occur in multiple diverse cell types ( **Supplementary Table S1**)  Click here for additional data file

Genes (97): ACAP1, ANKRD12, AP3M2, AQP3, ARHGDIB, ATM, BCL11B, BTG1, CAMK4, CD3D, CD3E, CD3G, CD52, CDC14A, CDC42SE2, CDKN1B, CLEC2D, CXCR4, CYTIP, DDX5, DGKA, DNAJB1, EEF1A1, EEF1D, EEIG1, EIF4A2, EPB41, EVL, EZR, FAU, FCMR, GCC2, GIMAP1, GIMAP7, GPR155, GPR171, GYPC, GZMM, HLA-E, IFI44L, IKZF1, IL32, IL7R, KLF2, LCK, LEF1, LEPROTL1, LIMD2, LYAR, MAL, N4BP2L2, NCK2, NCOR2, NOP53, NSD3, NUCB2, OCIAD2, ODF2L, OXNAD1, PABPC1, PASK, PDE3B, PIK3IP1, PIK3R1, PNISR, PPM1K, PPP2R5C, PRMT2, PTPRC, RCAN3, RIC3, RIPOR2, RNF213, SAMD9, SARAF, SF1, SH3YL1, SIRAL2, SLFN5, SMCHD1, SPOCK2, STAT1, STK17A, STK4, SYNE2, TCF7, TLE5, TMEM123, TMSB4X, TNRC6B, TPT1, TRAT1, TRIM22, TSC22D3, XAF1, ZFP36L2, ZNF683
Column: Table_1.xlsx-Supplementaltable1-Unnamed_15
Caption: unique cell type while the latter can occur in multiple diverse cell types ( **Supplementary Table S1**)  Click here for additional data file

Genes (92): ABHD2, ADGRE5, ADGRG3, AHI1, ARAP2, AREG, ARHGAP9, B3GNT7, BTG1, CAPN12, CATSPER1, CD2, CD300A, CD44, CD69, CD7, CHST12, CLDND1, CLEC2B, CMC1, CTSW, DDIT4, DUSP2, EEF1A1, EVL, FAU, FOS, FXYD5, FXYD7, GFOD1, GNLY, GPR65, HCST, HOPX, ID2, IER2, IFITM2, IL2RB, ITGAX, JAK1, JUND, KIR2DL4, KLRB1, KLRC1, KLRD1, KLRF1, KMT2E, KRT81, KRT86, LGALS9B, MAFF, MAP3K8, MATK, METRNL, MPG, NCAM1, NCR1, NR4A1, PARP8, PIK3R1, PLCB1, PPP1R9A, PTGDR, RAC2, REL, RNF125, SAMD3, SELL, SEPTIN7, SH2D1B, SH2D2A, SLC39A10, SLFN5, SPAG1, SPINK2, SPTSSB, SRGAP3, STK17A, SYTL3, TCF7, TMIGD2, TNFAIP3, TNFRSF18, TNFSF14, TNFSF9, TPT1, TSC22D3, TSTD1, TXK, XCL1, XCL2, ZFP36L2
Column: Table_1.xlsx-Supplementaltable1-Unnamed_16
Caption: unique cell type while the latter can occur in multiple diverse cell types ( **Supplementary Table S1**)  Click here for additional data file

Genes (90): AP1S2, ARL5B, ATF3, ATP1B3, BCL2A1, BTG2, C5AR1, CCL20, CCL3, CCL3L1, CCL4L2, CCRL2, CD69, CD83, CDKN1A, CEBPD, CHMP1B, CLEC7A, CSRNP1, CSTA, CXCL2, CXCL3, CXCL8, CYB5D1, DUSP1, DUSP2, EGR1, EGR2, EIF1, EREG, FCN1, FOS, FOSB, GADD45B, GPR84, HBEGF, HCAR2, HCAR3, ICAM1, IER2, IER3, IL1A, IL1B, IL6, IRF1, JUN, JUNB, JUND, KDM6B, KLF10, KLF4, KLF6, MCL1, NAF1, NAMPT, NFKBIA, NFKBIZ, NLRP3, NR4A1, NR4A2, NR4A3, OLR1, PDE4B, PHACTR1, PIM3, PLAUR, PLEK, PNRC1, PPP1R15A, PPP1R15B, PTGS2, RGS2, RIPK2, S100A9, SAT1, SGK1, SLC2A3, SOCS3, SOD2, STX11, TAGAP, THAP2, TNF, TNFAIP2, TNFAIP3, TRIB1, VEGFA, YBX3, ZFP36, ZNF331
Column: Table_1.xlsx-Supplementaltable1-Unnamed_17
Caption: unique cell type while the latter can occur in multiple diverse cell types ( **Supplementary Table S1**)  Click here for additional data file

Genes (97): ADAM12, ADAMTS2, ADAMTS4, ALPL, BGN, BMP1, CA12, CALD1, CALU, CAVIN1, CAVIN3, CCN1, CCN2, CERCAM, CH25H, CKAP4, CNN1, CNN3, COL12A1, COL16A1, COL1A1, COL1A2, COL27A1, COL3A1, COL5A1, COL5A2, COL8A1, COPZ2, CRABP2, CREB3L1, CRISPLD2, CSRP2, CTHRC1, DACT1, DCN, DPYSL3, ENAH, FDCSP, FKBP10, FN1, FRMD6, FSTL1, GPX8, GREM1, IL33, ITGA11, KDELR2, KDELR3, LGALS1, LMCD1, LOX, LRRC17, LXN, MDK, MMP1, MMP2, MMP3, MT1E, MT1M, MT2A, MXRA5, MYL9, NNMT, P3H3, PCOLCE, PDGFRA, PDLIM7, PDPN, PPIC, PRDX4, PXDN, PYCR1, RAI14, RCN1, RCN3, S100A16, SELENOM, SERPINH1, SLC39A14, SPARC, STEAP1, STEAP2, SULF1, TAGLN, TDO2, THBS1, THY1, TMEM158, TNC, TNFAIP6, TNFRSF12A, TPM1, TPM2, UCHL1, VCAN, WNT2, XIRP1
Column: Table_1.xlsx-Supplementaltable1-Unnamed_18
Caption: unique cell type while the latter can occur in multiple diverse cell types ( **Supplementary Table S1**)  Click here for additional data file

Genes (98): ABCA1, ACP2, ADAMDEC1, ANKRD22, ANXA5, AQP9, ARNT2, ATOX1, BCL2A1, BRI3, C3AR1, C5AR1, CALHM6, CAPG, CCL18, CCL2, CCL7, CCL8, CD14, CD163, CD274, CD300E, CD40, CD44, CD80, CEBPB, CEMIP, CLEC4D, CLEC4E, CMKLR1, COXFA4L3, CREG1, CSTB, CTSB, CTSC, CTSH, CTSL, CXCL16, CXCL8, CYSTM1, DEFB1, DMXL2, DRAM1, FBP1, FCER1G, FCGR2A, FCGR3A, FMNL2, FNDC3B, FNIP2, FPR3, FTH1, G0S2, GLUL, GPR84, GRB2, GSTO1, HBEGF, IDO1, IL1R2, IL4I1, INHBA, KLHDC8B, KYNU, LAIR1, LAMB3, LHFPL2, LILRB3, LILRB4, LRP12, MPP1, MS4A4A, MS4A7, NECTIN2, NINJ1, OLR1, OSCAR, PDCD1LG2, PILRA, PLA2G7, PLAU, PLAUR, PNRC1, PTAFR, RAB20, RALA, S100A10, S100A11, SDCBP, SIRPA, SLC11A1, SLC39A8, SLC43A2, SLC7A7, SNX10, SOD2, SRGN, TREM1
Column: Table_1.xlsx-Supplementaltable1-Unnamed_19
Caption: unique cell type while the latter can occur in multiple diverse cell types ( **Supplementary Table S1**)  Click here for additional data file

Genes (99): ACTB, AIF1, AKR1A1, ALDH2, ANKRD22, ANXA2, ARPC1B, ARPC3, ATOX1, C1QA, C1QB, C1QC, C1orf162, C1orf54, CALHM6, CALR, CASP1, CD33, CD72, CD74, CHCHD10, CLEC10A, CLEC7A, CPVL, CSF1R, CST3, CTSH, CYBA, EFHD2, FCER1G, FCGR1A, FCGRT, FGL2, GLRX, HLA-DMA, HLA-DMB, HLA-DPA1, HLA-DPB1, HLA-DQA1, HLA-DQB1, HLA-DRA, HLA-DRB1, HLA-DRB5, IFI27, IFI30, IFITM3, IFNGR2, IGSF6, LAP3, LGALS2, LMO2, LPCAT2, LRRC25, LST1, LY86, MARCHF1, MNDA, MS4A6A, NAGK, NPC2, OAZ1, PAK1, PDIA3, PILRA, PLAAT4, PLBD1, PLEKHO1, POMP, PPA1, PRDX1, PRELID1, PSMA4, PSME2, PYCARD, RAB32, RAC1, RGS10, RNH1, S100A11, SCIMP, SERPINA1, SHTN1, SLAMF8, SMCO4, SPI1, SUCNR1, TGFBI, TMEM176A, TMEM176B, TMSB10, TPMT, TUBA1A, TUBA1B, TYMP, TYROBP, UCP2, VAMP5, VAMP8, YWHAH
Column: Table_1.xlsx-Supplementaltable1-Unnamed_20
Caption: unique cell type while the latter can occur in multiple diverse cell types ( **Supplementary Table S1**)  Click here for additional data file

Genes (93): ARL3, ATP5MC3, ATP9A, BATF, BIRC3, BMERB1, BTG3, C1QBP, CADM1, CCL1, CCL3, CCL4, CCL4L2, CD70, CD72, CD82, CD8A, CDC20, CDK6, CRTAM, CXCL13, DRC9, DUSP4, EEF1E1, EGR2, ENO1, EOMES, FABP5, FAM3C, FASLG, GAPDH, GEM, GNG4, GYS2, GZMB, HSP90AB1, HSPD1, HSPE1, ID3, IFNG, LAG3, MAP2K3, MTSS1, MYOD1, NDFIP2, NDUFV2, NMB, NME1, NPM1, NPW, PAICS, PARK7, PDLIM4, PFDN2, PGAM1, PHLDA1, PIM3, PKM, PLS3, RAB27A, RAMP1, RAN, RANBP1, REL, RGCC, RGS16, RPA3, SERPINB1, SHC4, SIT1, SNRPB, SNRPD1, SNX9, SOD1, SQLE, SRRT, TBC1D4, TIE1, TIGIT, TIMD4, TIMM8A, TNFRSF18, TNFRSF1B, TNFRSF9, TNIP3, TNS3, TPI1, TSPAN2, UBE2F, XCL2, ZBED2, ZBTB32, ZC3H12C
Column: Table_1.xlsx-Supplementaltable1-Unnamed_21
Caption: unique cell type while the latter can occur in multiple diverse cell types ( **Supplementary Table S1**)  Click here for additional data file

Paper: PMC8013729 (part 1 of 2)
